Paper: PMC8488206
Gene lists read by software from the paper's tables and supplementary files (Rummagene). Names were converted to human gene symbols, whatever the organism studied; row order is not kept.

Column: Table_1.XLSX-Table_S3-Table_S3_Genes_co-mutated_with_EP300_in_individual_cancer_types_Fisher_s_exact_test_P_0_05_OR_1
Caption: and Liu and Schilling (2019) cohorts. A description of these datasets is shown in **Supplementary Table 1**  Click here for additional data file
Genes (260): AAK1 ABCA10 ABCA13 ABCA4 ABCC10 ABCC12 ABCC5 ABCC9 ADAMTS9 ADCY2 ADCY8 ADGRG4 ADGRV1 AFF2 AHNAK AHNAK2 ALMS1 ANK2 ANK3 ANKRD12 APOB AR ARFGEF2 ARHGAP35 ARHGEF11 ASXL1 ASXL3 ATG2B ATP7B AXDND1 BLTP1 BRD10 C2CD3 CACNA1E CACNA1G CACNA1S CAMSAP2 CCDC141 CD109 CDH10 CEP164 CEP290 CFAP46 CFAP65 CFH CHD3 CHD7 CHD8 CHD9 CLCN1 CMYA5 CNOT1 COL24A1 COL4A6 CPLANE1 CSMD1 CSMD3 CTNNA2 DCHS1 DDX60 DIAPH1 DISP3 DNAH10 DNAH11 DNAH17 DNAH2 DNAH5 DNAH8 DNHD1 DNMT3A DOCK2 DOCK3 DOCK8 DSEL DST DYNC1H1 EHBP1 EHMT1 EIF4G1 EP400 EPG5 ERBB2 ERBB4 ERC2 EXPH5 FAT2 FAT3 FAT4 FBN2 FCGBP FLG2 FLNA FLNC FRAS1 FREM1 FREM2 FRYL GBF1 GOLGB1 GPR149 GPR158 GPR179 GREB1 GRM5 HDLBP HECTD1 HELQ HERC2 HMCN1 HNRNPUL1 HRNR HSPG2 HTR1A HUWE1 IFT172 IGF2R IGSF10 IMPG2 INVS ITGB4 ITIH6 KANK4 KAT6B KCNH5 KCNU1 KDM5A KIF13A KIF1B KIF20B KSR2 LAMA2 LAMA5 LARP1 LCOR LMO7 LRBA LRFN2 LRP1B LRP2 LRP5 LRRK1 LYST MACF1 MAP3K1 MAS1L MAST2 MEGF6 MKI67 MUC16 MUC5B MYH1 MYH13 MYH15 MYH7 MYO15A MYO18A MYO18B MYO7A MYO9A MYPN NAV2 NAV3 NCOR1 NEB NFASC NLRP1 NOTCH2 NPFFR2 NUP214 OBSCN PCDHB6 PCDHB7 PCLO PDCD11 PDE4DIP PDZD2 PEG3 PEX5L PI4KA PKD1L1 PKDREJ PLCZ1 POLQ PPP1R9A PRKCB PRUNE2 PTPN13 PTPRM PTPRS PTPRT RALGAPB RELN RGS12 RGS22 RIMS1 RNF213 RP1 RP1L1 RPS6KC1 RTL9 RYR2 SACS SAMD9 SCN7A SCN9A SCUBE2 SDK2 SEMA6A SFMBT2 SHANK2 SI SIGLEC1 SIPA1L1 SIPA1L2 SLC4A1 SLC8A3 SLC9A4 SLIT2 SLITRK3 SMG5 SMG6 SNAP91 SNRNP200 SORL1 SPATA31H1 SPTA1 SRCAP SRRM2 SVEP1 SYNE2 SYNJ2 TAOK2 TARBP1 TCF20 TNRC6B TNS4 TNXB TP53BP1 TPO TPR TRPC3 TRPS1 TSHZ2 TTN TULP4 UBR4 UBR5 UNC13C USP6 VPS13D VPS52 WDFY3 WDR64 XDH XIRP2 ZFHX3 ZFP64 ZNF521 ZNF646 ZNF831

Column: Table_1.XLSX-Table_S4-Unnamed_3
Caption: and Liu and Schilling (2019) cohorts. A description of these datasets is shown in **Supplementary Table 1**  Click here for additional data file
Genes (342): ACSM5 ACTB AHR AKT1 ALG13 ALKBH4 ANAPC2 ANAPC7 APEX1 AR ARRB1 ARSF ASCC1 ASF1A ASH2L ATF4 ATF5 ATG7 ATR ATXN3 ATXN7 AURKB AUTS2 B4GALT1 B4GALT3 BAG6 BANP BCAS2 BCL3 BMI1 BRCA1 BRD4 BRD7 BRMS1 BTRC C1R C3orf62 CALCOCO1 CARM1 CBX8 CCN2 CCNA2 CCNB1 CCND1 CD44 CDC16 CDC20 CDH1 CDK1 CDK2 CDKN1A CDX2 CEBPB CFH CHD4 CIITA CITED1 CITED2 CITED4 CLTC CNOT4 COMMD1 CREB1 CREBBP CRTC2 CTBP1 CTBP2 CTDP1 CTF1 CTNNB1 CTTN CUL4A CUL5 CXCL8 CXXC1 DAO DCAF4 DCAF7 DDB2 DDIT3 DDX17 DDX5 DECR2 DNA2 DTX1 DUX4 DYRK1A DYRK1B EGFR EGR1 EID1 ELF3 ELK1 EP300 EPAS1 ERCC8 ERG ESR1 ESR2 ETS1 ETS2 EWSR1 EZH2 FASN FBXW2 FBXW8 FEN1 FHL1 FHL2 FOS FOSL1 FOXM1 FOXO1 FOXO3 GABPA GAPDH GATA1 GATA4 GATA6 GCKR GPS2 GRB2 H2AC20 H2BC21 H3-3A H3C1 H4C1 HAND2 HBP1 HDAC1 HDAC2 HDAC3 HDAC6 HDAC7 HEMGN HIF1A HIPK2 HIRA HNF1A HNRNPA2B1 HNRNPL HNRNPU HSPA5 HSPA8 IFI16 ILF2 ING4 ING5 IRF1 IRF2 IRF3 IRF5 IRF7 ITGAV JUN JUNB JUND KAT2B KAT5 KAT6A KDM1A KDM2A KIF14 KLF1 KLF11 KLF15 KLF16 KLF4 KLF5 LAMP2 LEF1 MAF MAGEA11 MAML1 MAP3K5 MAP9 MAPK1 MAPK14 MAPK8 MAX MCL1 MDM2 MDM4 MED23 MEF2A MEF2C MEF2D MN1 MRTFA MTA1 MTDH MTF1 MTOR MYB MYC MYOD1 NABP2 NCOA1 NCOA2 NCOA3 NCOA6 NCOR1 NCOR2 NEIL2 NEUROD1 NEUROG1 NFATC1 NFATC2 NFKB1 NFYA NFYB NOTCH1 NPAS2 NPM1 NR3C1 NR3C2 NR4A1 NUP98 NUPR1 NUTM1 PAK2 PARP1 PAX5 PAX6 PAXIP1 PCNA PDHX PELP1 PIK3R1 PIN1 PLAGL1 POLB POLI POLR2A POU3F2 PPARA PPARD PPARG PPARGC1A PPP1R13B PPP1R13L PRDM2 PRDM6 PRKAA1 PRKCA PRKCB PRKCD PRMT1 PRMT5 PROX1 PSMD10 PTGS2 PTMA PTMS RARA RB1 RBM14 REL RELA RERE RORA RPS6KA5 RPS6KB1 RPS6KB2 RPTOR RUNX1 RUNX2 RUNX3 RXRA SATB1 SDC1 SENP3 SIAH2 SIRT1 SIRT2 SKP2 SMAD1 SMAD2 SMAD3 SMAD4 SMAD5 SMAD7 SMARCA2 SNAI1 SNIP1 SOX2 SOX9 SP1 SP3 SPATA1 SPIB SRC SRCAP SREBF1 SRY SS18 SS18L1 STAT1 STAT2 STAT3 STAT6 TADA3 TAL1 TBP TBX21 TCF12 TCF3 TCF4 TCF7L2 TCL1A TERF1 TERF2 TGFBR1 TGS1 THRA TP53 TP53BP1 TP53BP2 TP63 TP73 TRIM25 TSG101 TTC5 TWIST1 UBE2I UBN1 USF1 VDR VHL VIRMA XRCC5 YAP1 YY1 ZBTB16 ZBTB33 ZBTB48 ZBTB49 ZBTB7B ZBTB8A ZEB1 ZNF148 ZNF350

Column: Table_1.XLSX-Table_S4-Unnamed_4
Caption: and Liu and Schilling (2019) cohorts. A description of these datasets is shown in **Supplementary Table 1**  Click here for additional data file
Genes (564): ABCD3 ACLY ACP1 ACTA1 ACTA2 ACTL6A ACTR2 AHCY AHR AKT1 ALYREF ANAPC5 ANAPC7 ANK1 ANXA2 APEX1 API5 AR ARHGDIA ARNT ARRB1 ASCL1 ASCL2 ASH2L ATF2 ATF4 ATF5 ATG7 ATP2A2 ATR BAG6 BBC3 BCL3 BCL6 BIRC6 BLVRA BMAL1 BOLA2 BRCA1 BRD4 BRMS1 BTRC BUB3 C3 C4A CALCOCO1 CALM2 CAND1 CAPN1 CARM1 CBX1 CBX3 CBX5 CCND1 CDC20 CDH1 CDK1 CDK2 CDKN1A CDKN2A CDKN2B CDT1 CDX2 CEBPB CEBPD CEP97 CGGBP1 CHD4 CHTOP CHUK CITED1 CITED2 CITED4 CLOCK CLTC CLTCL1 CMPK1 COBL COPS2 COPS6 CREB1 CREBBP CRTC1 CRX CSDE1 CSE1L CTBP1 CTBP2 CTNNB1 CXCL8 CXXC1 CYP1B1 DCAF7 DDB1 DDB2 DDIT3 DDX17 DDX24 DDX3X DDX5 DDX6 DEK DHX15 DNA2 DNAJC9 DNM3 DTX1 DUX4 DYNC1I1 E2F1 EEF1A1 EEF1B2 EEF2 EGR1 EID1 EID2 EIF3B EIF3G ELL ELSPBP1 EP300 EPAS1 EPO ESR1 ETS1 ETS2 ETV1 EWSR1 EZH2 FBXL5 FBXO3 FEN1 FGFR1OP2 FHL2 FLII FOS FOSB FOSL1 FOSL2 FOXK1 FOXO1 FOXO3 FOXP3 FUS FYCO1 GAA GABPA GAPDH GAPVD1 GART GATA1 GATA2 GATA4 GCKR GLRX3 GLUL GMFG GMPS GOLGA2 GPS2 GRIP1 GTF2B GTF2I GTF3C1 GTF3C2 GTF3C3 GTF3C5 H1-1 H1-3 H2AC20 H2AC21 H2AC4 H2AX H2BC21 H2BC3 H3-3A H3-4 H3C1 H3C14 H4C1 H4C14 H4C16 H4C9 HAT1 HBP1 HDAC1 HDAC2 HDAC3 HDAC6 HECTD1 HEMGN HERC1 HIF1A HIPK2 HMGB1 HMGB2 HMGCR HMGN1 HMGN2 HNF1A HNRNPA2B1 HNRNPDL HNRNPU HNRNPUL1 HOXD10 HOXD4 HPS6 HSF1 HSPA5 HSPA8 IGF1R IGF2BP1 IGF2R ILF2 ILF3 IMMT ING1 ING2 ING4 ING5 IPO5 IRF1 IRF2 IRF3 IRF5 ITIH3 JMY JUN JUNB JUND JUP KAT2B KAT5 KCTD5 KDM2A KHDRBS1 KLF13 KLF2 KLF4 KLF5 KLF8 KPNA2 KRT18 LAMP2 LDB1 LUC7L MAF MAGED1 MAGOH MAML2 MAN1B1 MAPK1 MAPK14 MAPK8IP3 MAPRE1 MAPT MAX MBD1 MCM2 MCM3 MCM3AP MCM4 MCM5 MCM6 MCM7 MDC1 MDM2 MEF2A MGMT MITF MORF4L1 MRE11 MRTFA MSH6 MSTO1 MTA2 MTDH MTF1 MYB MYBBP1A MYBL2 MYC MYOD1 N4BP2 NANOG NAP1L1 NAP1L4 NASP NBN NCOA1 NCOA2 NCOA3 NEDD1 NEIL2 NEUROD1 NFATC1 NFATC2 NFKB1 NFKBIA NFYB NONO NOTCH1 NOXA1 NPAS2 NPM1 NPRL2 NPRL3 NR1H4 NR1I2 NR3C1 NR4A1 NSF NUDC NUDT21 ORC2 OSBPL3 OTUB1 PARP1 PAX5 PAX6 PAX8 PCK1 PCK2 PCNA PDCD4 PDHX PEBP1 PELP1 PGR PHGDH PIAS1 PIAS3 PKM PLAGL1 PLG PLSCR1 PLSCR2 POLB POLD2 POLI POLR2A PPARG PPP1CA PPP1CC PPP2CA PPP2R1A PPP2R5C PRDM2 PRKCA PRKDC PRMT1 PROX1 PRPF19 PRPF31 PRPF40A PRPF8 PSMC2 PSMD10 PTMA PTMS PTPN1 PUF60 RAB1A RAB1B RAB2A RAB5C RABGEF1 RACK1 RAD50 RANGAP1 RARA RB1 RBBP4 RBBP5 RBBP7 RBL1 RBM25 RBM39 RCC1 RCC2 RECQL4 REL RELA RICTOR RIF1 RNH1 RNPS1 RORA RORC RPA1 RPA3 RPL27 RPL34 RPS26 RPS6KB1 RPS6KB2 RTCB RUNX1 RUNX2 RUNX3 RUVBL2 RXRA SAR1A SATB1 SAV1 SEC23B SEC24A SEC24B SEC24C SEC31A SELENOP SENP3 SERTAD1 SET SETD1A SETSIP SF1 SF3A1 SF3A2 SF3A3 SF3B1 SF3B2 SF3B6 SIRT1 SIRT2 SKP2 SLC30A5 SLC33A1 SLC39A3 SLC39A9 SLC7A5 SMAD1 SMAD2 SMAD3 SMAD4 SMAD5 SMAD7 SMARCC1 SMARCC2 SMARCE1 SMC1A SMU1 SNAI1 SNIP1 SNRNP200 SNRNP70 SNRPA SNRPA1 SNRPB2 SNRPD1 SNW1 SON SOX4 SOX9 SP1 SP3 SPAG9 SPHK1 SRC SREBF1 SREBF2 SRRM2 SRSF11 SRSF4 SRSF6 SRY SS18 SSB SSBP2 SSBP4 SSRP1 STAT1 STAT2 STAT3 STAT5A STAT6 STIP1 STMN1 STOM STRAP STRN STXBP2 SUB1 SUMO2 SUPT16H TACC2 TAF15 TAF1B TAL1 TBL1XR1 TBX21 TCF12 TCF3 TCL1A TDG TERF2 TFAP2A TFRC TGFBR1 TGS1 THPO THRA THRAP3 TINAGL1 TKT TMPO TNIP2 TNK2 TOP2A TOP2B TP53 TP53BP1 TP63 TP73 TPM1 TRA2B TRAF2 TRAPPC13 TRAPPC2L TRAPPC5 TRERF1 TRIP4 TRMT1 TUBB4A TWIST1 U2SURP UBC UBE2D1 UBE2I UBE2M UBQLN1 UBTF UPF1 USF2 USP5 VARS1 VDR VHL VPS18 VPS45 VPS51 WBP11 WDR5 WDR59 WDR82 XPA XPO1 XPO5 XRCC5 XRCC6 YBX1 YWHAZ YY1 ZBTB16 ZBTB17 ZBTB33 ZBTB49 ZBTB7B ZBTB8A ZC3H12A ZC3HAV1 ZEB1 ZEB2 ZNF76
